Paper: PMC13601324
Source: Rummagene, which extracts columns of genes from supplementary tables. Genes are given as human symbols even where the study used another organism, and not in the table's order.

Column: Supplementaryfile1.docx-0-Specificity
Genes (5): NCR1, CD4, CD8A, FCGR3B, CD14

Column: Supplementaryfile1.docx-2-Unnamed_0
Genes (9): IL17A, CXCL8, CCL3, IL10, CCL4, CXCL10, IL6, CCL2, IL4
